Paper: PMC10604446 (part 10 of 13)
Gene lists read by software from the paper's tables and supplementary files (Rummagene). Names were converted to human gene symbols, whatever the organism studied; row order is not kept.

Column: 12864_2023_9756_MOESM6_ESM.xlsx-S46_Genes_categories-Unnamed_47
Caption: When analyzing the curves of the significant results (Fig. 3C and Figure **S6**)  Supplementary Material 6
Genes (42): BRS3, C9orf43, CCDC194, CDK15, CILP2, CPZ, CRYGD, CYP2A6, EPHA6, ERC2, ERVMER34-1, FBXO24, FFAR1, H1-7, IGFBP1, IRS4, ITLN2, KCNN1, LHCGR, LHX9, LPAR4, LYLDT1, MAGEL2, MMP21, MOV10L1, MYO15A, NAT8, NTSR2, NXPH2, PNMA6E, PON1, PRAME, SERPIND1, SPHKAP, TMEM31, VWC2, WFIKKN2, ZIM2, ZNF541, ZNF556, ZNF66, ZNF843

Column: 12864_2023_9756_MOESM6_ESM.xlsx-S46_Genes_categories-Unnamed_48
Caption: When analyzing the curves of the significant results (Fig. 3C and Figure **S6**)  Supplementary Material 6
Genes (67): A4GNT, AMY1B, AMY1C, AMY2A, APCS, APOH, AQP12A, AQP12B, AQP8, ATP4A, CASR, CCKBR, CELA2B, CFC1, CIROZ, CLPSL1, CLPSL2, CTRC, CYP3A43, F11, FBXW12, FFAR1, FGL1, G6PC2, GC, GCG, GKN1, GLP1R, GRPR, GUCA1C, HABP2, IAPP, IFITM5, INS, IZUMO1, KANK4, KCNK16, KIRREL2, LHB, LHFPL5, MUC5AC, MYLK2, NEUROD1, NKX2-2, NKX6-1, NPHS1, PDX1, PKHD1, PNLIPRP1, PPY, PRODH2, PTF1A, RBPJL, REG4, SAXO3, SERPINI2, SHISAL2B, SLC1A2, SLC2A14, SLC30A8, SPACA3, TEX11, TFF2, TG, TMEM72, UMOD, UPK1B

Column: 12864_2023_9756_MOESM6_ESM.xlsx-S46_Genes_categories-Unnamed_49
Caption: When analyzing the curves of the significant results (Fig. 3C and Figure **S6**)  Supplementary Material 6
Genes (242): ACTL6B, ADD2, ADGRA1, ADGRD2, AKAIN1, AKAP3, ALK, AMER2, AMER3, ASB4, ASCL1, ASIC4, ATP2B3, AVP, AVPR1B, BPIFA1, BPIFB4, BSND, C10orf67, C14orf39, C22orf42, C6orf15, C9orf43, CACNG2, CACNG7, CALB1, CAMKV, CATSPERE, CDK5R2, CELF4, CFAP206, CFAP47, CFAP92, CFAP99, CFC1, CGA, CHIA, CHRNA1, CHRNB2, CHST8, CIMAP1C, CLVS1, CPNE9, CRHR2, CRYBB2, CSH1, CSH2, CSHL1, CTXN3, DCLK3, DCT, DEFA5, DGKI, DISP3, DLGAP1, DMRTA2, DNAAF8, DNAH14, DPF1, DPYSL5, DSCAM, ELAVL3, ERC2, EZHIP, FAM133A, FBXO15, FEZF1, FNDC9, FSHB, FSIP1, FSTL5, GABRB1, GABRD, GABRG2, GABRG3, GAGE10, GALR1, GDF9, GGN, GH2, GHRHR, GHSR, GJB7, GJD2, GNRHR, GPR149, GPR158, GPR19, GPR50, GPR6, GPR61, GRIA4, GRID2IP, HCN1, HPCA, HRH3, HRK, IBSP, IGFL4, INSM1, IQCH, IRS4, ITIH2, JPH3, KCNB2, KCNC1, KCNJ6, KCNJ9, KCNK12, KIF24, KISS1R, KRT40, KSR2, LAIR2, LCA5L, LCN1, LHB, LHFPL1, LHFPL4, LHX3, LINGO4, LMX1A, LOXHD1, LRRIQ1, MAGEL2, MAP3K15, MARCHF10, MARCHF11, MARCHF4, MEI4, MGAT5B, MRLN, MYBPHL, MYO15A, MYO16, MYT1, MYT1L, NAT16, NEUROD4, NEXMIF, NKAIN2, NKX2-1, NKX2-2, NKX2-8, NOXRED1, NR1I3, NRG3, NRSN1, OPCML, OR7A5, OR7C1, OTOG, OTOS, OTX2, PAK5, PAX6, PCDH15, PCDHGC4, PDE6A, PNMA6A, PON1, POU1F1, PPP1R27, PRKCG, PROP1, PROZ, RAB19, RAX, RAX2, RFX4, RGS7, RIIAD1, RIMS1, RIPPLY2, ROPN1B, RTBDN, SAMD15, SAXO5, SCN2A, SEPTIN14, SEZ6, SEZ6L, SFTPB, SIX3, SIX6, SLC10A4, SLC10A5, SLC12A5, SLC17A6, SLC18A3, SLC1A2, SLC32A1, SLC39A12, SLC4A10, SLC7A14, SMIM18, SMIM45, SMKR1, SMR3B, SNCB, SOHLH1, SOX3, SPRED3, SRRM4, ST18, ST8SIA3, SVOP, SYT3, TAC4, TBXT, TDO2, TDRD5, TEX26, TGFBR3L, TH, TIGD4, TMC2, TMEM151B, TMEM179, TMEM196, TMEM244, TMEM271, TNR, TRPC3, TSHB, TTBK1, TTC23L, TTC9B, UBL4B, UGT2A1, UNC5D, UNC79, VSX1, WFIKKN2, XKR7, ZDHHC22, ZFR2, ZIC2, ZMAT4, ZNF157, ZNF365, ZP1

Column: 12864_2023_9756_MOESM6_ESM.xlsx-S46_Genes_categories-Unnamed_50
Caption: When analyzing the curves of the significant results (Fig. 3C and Figure **S6**)  Supplementary Material 6
Genes (59): AQP2, BPIFB2, C22orf42, CACNG1, CASP14, CDH10, CGA, CHRNA2, CST1, CST4, DNASE2B, FBXO24, FGL1, GCSAML, GLYATL1, GRIN1, HOXB13, KIAA1210, KLHL40, KLK2, KLK3, MUC12, MYBPC2, MYF6, MYH2, MYOG, NEB, NXPE4, OAZ3, ODAM, PAGE4, PATE1, PATE4, POTEH, PPP1R27, PRAC2, RAB6D, RFPL2, RLN1, SCGB1A1, SEMG1, SEMG2, SFTPA2, SLC26A4, SLC6A19, SNX31, SP8, STATH, STRIT1, TBL1Y, TG, TGM4, TMEFF2, TNP1, TRPM8, TTN, WFDC3, WNT3A, XIRP2

Column: 12864_2023_9756_MOESM6_ESM.xlsx-S46_Genes_categories-Unnamed_51
Caption: When analyzing the curves of the significant results (Fig. 3C and Figure **S6**)  Supplementary Material 6
Genes (93): ADGRE3, AMPD1, AMTN, ASCL3, BEST3, BPIFB2, BPIFB6, C10orf71, C6orf58, CABS1, CACNA1S, CACNG1, CAPN14, CASP14, CAV3, CHRNA1, CHRND, CIMIP2C, CSN2, CSN3, CT83, DCT, DHRS7C, DNASE2B, DYNAP, FLG, FOXE1, GLYATL2, GPR12, GRIN1, HTN1, HTR3A, IL19, ITPRID1, KCNS1, KLHL40, KRT3, KRT76, KRT81, LACRT, LCE3A, LDLRAD1, LEMD1, LHFPL7, LHX8, LMOD3, LORICRIN, LPO, MKRN3, MRGPRX3, MRLN, MUC7, MYBPC2, MYF6, MYH1, MYH2, MYLK2, MYLK3, MYOG, MYPN, NEB, NKX2-6, NXPE2, ODAM, OPRPN, OTOP3, OTX1, PAX3, PPDPFL, PPP1R27, PRB3, PRR27, PTH2R, RAPSN, RHD, ROPN1B, SERPINA11, SMR3A, SMR3B, SPACA4, STATH, STRIT1, TFF2, TG, TLX1, TMEM210, TMEM213, TMEM217, TRIM72, TTN, VGLL1, WFDC5, XIRP2

Column: 12864_2023_9756_MOESM6_ESM.xlsx-S46_Genes_categories-Unnamed_52
Caption: When analyzing the curves of the significant results (Fig. 3C and Figure **S6**)  Supplementary Material 6
Genes (195): AADACL2, AADACL3, ABCA12, ABHD12B, ALOXE3, ASGR2, ATP12A, AWAT2, BPIFC, C6orf15, CA6, CALHM4, CARD18, CASP14, CCL22, CD1A, CDC25C, CDSN, CGA, CLEC2A, CLSPN, DCD, DCST1, DCT, DGAT2L6, DLX4, DSC1, DSG4, EDDM13, FABP9, FGF5, FLG, FLG2, FRMPD1, GJB4, GPR12, GSDMA, HAO2, HMGA2, HORMAD1, HOXC11, HOXC12, HOXC13, HSD3B1, IGFL2, IGFL3, IL36B, IL37, IL38, INSYN2B, KIAA1549L, KNL1, KPLCE, KRT25, KRT26, KRT27, KRT28, KRT32, KRT33A, KRT33B, KRT34, KRT35, KRT37, KRT38, KRT39, KRT71, KRT73, KRT74, KRT75, KRT77, KRT79, KRT81, KRT82, KRT83, KRT85, KRT9, KRTAP1-1, KRTAP1-3, KRTAP1-5, KRTAP10-1, KRTAP10-10, KRTAP10-11, KRTAP10-12, KRTAP10-2, KRTAP10-3, KRTAP10-4, KRTAP10-5, KRTAP10-6, KRTAP10-8, KRTAP10-9, KRTAP11-1, KRTAP12-1, KRTAP12-2, KRTAP12-3, KRTAP13-1, KRTAP13-2, KRTAP16-1, KRTAP17-1, KRTAP19-1, KRTAP19-3, KRTAP19-5, KRTAP2-1, KRTAP2-2, KRTAP2-3, KRTAP2-4, KRTAP24-1, KRTAP26-1, KRTAP3-1, KRTAP3-2, KRTAP3-3, KRTAP4-1, KRTAP4-11, KRTAP4-12, KRTAP4-2, KRTAP4-3, KRTAP4-4, KRTAP4-5, KRTAP4-6, KRTAP4-7, KRTAP4-8, KRTAP4-9, KRTAP5-10, KRTAP5-11, KRTAP5-3, KRTAP5-4, KRTAP5-5, KRTAP5-7, KRTAP8-1, KRTAP9-2, KRTAP9-3, KRTAP9-4, KRTAP9-7, KRTAP9-8, KRTAP9-9, LAMB4, LCE1A, LCE1B, LCE1C, LCE1D, LCE1E, LCE1F, LCE2A, LCE2B, LCE2C, LCE2D, LCE5A, LCE6A, LHB, LIPK, LIPM, LOC102723971, LORICRIN, LRIT2, LYG2, MARCHF4, MLANA, MT4, MUC7, MYPN, NEU2, NKPD1, NLRP10, OBP2A, OBP2B, OTX1, PLA2G2F, PNLIPRP3, PNPLA1, PNPLA5, PRR9, PSAPL1, PSG4, PSG5, PYDC1, RGS20, SERPINA12, SERPINB7, SIM1, SLC1A6, SLC47A2, SPRR4, SRY, TCHH, TG, TMEM213, TRPM1, TSKS, TYR, UGT3A2, UNC93A, WFDC3, WFDC5, WNT3A, XCR1, ZIC1

Column: 12864_2023_9756_MOESM6_ESM.xlsx-S46_Genes_categories-Unnamed_53
Caption: When analyzing the curves of the significant results (Fig. 3C and Figure **S6**)  Supplementary Material 6
Genes (119): ABCG5, ABCG8, ADGRG7, ALPI, AMPD1, ANKRD40CL, APOA4, APOB, APOBEC1, ATOH1, BCO1, BTLA, BTNL3, C11orf86, C3orf85, CA7, CACNA1F, CCL22, CCL25, CCR9, CD70, CDH17, CDX1, CDX2, CEACAM18, CLC, CLCA1, CNR2, CREB3L3, CXCR5, CYP2B6, CYP3A7, DEFA5, DEFA6, ENPP7, FABP2, FCRL3, FCRL4, FGF19, G6PC1, GALNT8, GALR2, GCG, GNG13, GUCA2A, GUCY2C, HSD3B1, HSD3B2, HTR1D, HTR3A, HTR4, IGSF23, ISX, ITLN2, IYD, KCNJ13, KNL1, LCT, LILRA4, LTA, MALRD1, MEP1A, MEP1B, MMEL1, MS4A10, MUC12, MUC17, MUC2, MYO1A, MYRFL, NAT2, NAT8, NIBAN3, NOX1, NTSR1, NXPE1, OIT3, OTC, OTOP2, P2RY4, PLA2G2D, PPP1R14D, PYY, RBP2, REG4, RETNLB, RGS13, SI, SIGLEC12, SLC10A2, SLC13A1, SLC17A8, SLC28A2, SLC2A2, SLC30A10, SLC5A11, SLC5A12, SLC6A19, SLC6A4, SLC6A7, SMIM32, SMLR1, SPACA4, SPINK4, SSUH2, SULT1C3, TBX10, TDO2, TINAG, TM4SF20, TMIGD1, TMPRSS15, TNFSF11, TRIM40, TTC24, TUBAL3, URAD, ZACN, ZNF80

Column: 12864_2023_9756_MOESM6_ESM.xlsx-S46_Genes_categories-Unnamed_54
Caption: When analyzing the curves of the significant results (Fig. 3C and Figure **S6**)  Supplementary Material 6
Genes (117): ACKR5, ADGRE3, AGXT, AHSG, AMPD1, APCS, APOA2, APOH, ARRDC5, ASGR2, BTLA, C5orf58, CCL22, CD160, CD200R1, CD226, CD300LB, CD5L, CD70, CD80, CEACAM3, CEACAM8, CEBPE, CFHR1, CLC, CLEC12B, CLEC4D, CNR2, CROCC2, CRTAM, CRYBB1, CXCR5, DPEP3, EPX, FAM209A, FAM209B, FAM9C, FASLG, FCRL3, FGL1, FUT7, GABRB2, GATA1, GC, GPR141, GPR142, GPR85, GTSF1, GYPA, GYPB, H3-5, HBG1, HBG2, HBM, HBQ1, HEMGN, HS3ST4, IFIT1B, IL27, ITGAD, ITIH1, IZUMO1, KEL, KIR2DL4, KIRREL3, KLF1, KLRC1, KLRC2, LILRA4, LRTM1, LTA, MAP3K15, MMP8, MPP4, MS4A3, MS4A6E, MYLK2, NAIP, NCR1, NETO1, NIBAN3, NKX2-5, NLRP12, NME8, OIT3, OR5AK2, PEAK3, PF4V1, PKD2L1, PLA2G2D, PRG3, PRSS57, RAG1, RNASE3, RTP5, RUFY4, S100Z, SERPINC1, SIGLEC12, SLC13A5, SLC22A1, SLC26A8, SLC5A10, SPATC1, SPIC, STAB2, TAT, TCHH, TDO2, TLR7, TLX1, TMPRSS9, TRAPPC3L, TSPO2, TTC24, XCR1, ZNF80

Column: 12864_2023_9756_MOESM6_ESM.xlsx-S46_Genes_categories-Unnamed_55
Caption: When analyzing the curves of the significant results (Fig. 3C and Figure **S6**)  Supplementary Material 6
Genes (46): A4GNT, ANGPTL3, APOH, ASB11, ATP4A, ATP4B, C6orf58, CBLIF, CCKAR, CCKBR, CGA, CHIA, CIMIP2C, CLDN18, FBXL13, FUT9, FXYD4, GAST, GC, GKN1, GKN2, GUCA1C, HABP2, IZUMO1, KCNE2, LHB, LIPM, MUC5AC, MUCL3, MYH13, MYO1A, ODAM, PDILT, PGA3, PGA4, PGA5, PROC, PSAPL1, RBPJL, RFX6, SLC1A2, SLC26A7, SLC28A2, SLC9A4, SPACA4, TFF2

Column: 12864_2023_9756_MOESM6_ESM.xlsx-S46_Genes_categories-Unnamed_56
Caption: When analyzing the curves of the significant results (Fig. 3C and Figure **S6**)  Supplementary Material 6
Genes (1243): AANAT, ABCB11, ABCC11, ABCC12, ABCG4, ACBD7, ACKR5, ACP4, ACRV1, ACSBG2, ACTL6B, ACTL7A, ACTL7B, ACTL8, ACTL9, ACTN3, ACTRT1, ACTRT2, ADAD1, ADAM18, ADAM2, ADAM20, ADAM21, ADAM29, ADAM30, ADAM32, ADAM7, ADCY10, ADD2, ADGB, ADIG, AGBL3, AHSG, AKAP14, AKAP3, AKAP4, AKNAD1, AKR1D1, ALK, ALLC, ALOXE3, ANHX, ANKRD18B, ANKRD30A, ANKRD30B, ANKRD30BL, ANKRD31, ANKRD60, ANKRD61, ANKRD62, ANKRD7, ANO3, APOBEC4, AQP6, ARL13A, ARMH2, ARMS2, ARRDC5, ASB15, ASB17, ASIC4, ASZ1, ATP1A4, ATP4A, ATXN3L, AUNIP, AVP, AXDND1, BANF2, BARHL2, BEND2, BEST3, BOD1L2, BOLL, BPIFA1, BPIFA2, BPIFA3, BPIFB2, BPIFC, BRCA2, BRDT, BRIP1, BTBD18, BTG4, BTNL3, C10orf120, C10orf53, C10orf62, C10orf67, C10orf90, C11orf42, C11orf65, C11orf91, C12orf42, C12orf71, C14orf39, C16orf78, C16orf82, C16orf90, C16orf96, C18orf63, C19orf67, C19orf84, C1QL4, C1orf105, C1orf141, C1orf146, C1orf167, C1orf185, C1orf87, C1orf94, C20orf141, C20orf144, C20orf173, C22orf31, C22orf42, C2orf78, C3orf22, C3orf49, C4orf17, C4orf51, C5orf47, C5orf52, C5orf58, C7orf57, C8orf74, C8orf90, C9orf153, C9orf43, C9orf50, C9orf57, CABS1, CAGE1, CALR3, CAMKV, CAPZA3, CATSPER1, CATSPER4, CATSPERD, CATSPERE, CATSPERG, CATSPERH, CATSPERT, CATSPERZ, CBLL2, CBY2, CBY3, CCDC116, CCDC150, CCDC158, CCDC166, CCDC169, CCDC172, CCDC179, CCDC182, CCDC185, CCDC192, CCDC196, CCDC197, CCDC27, CCDC33, CCDC38, CCDC42, CCDC54, CCDC62, CCDC63, CCDC7, CCDC70, CCDC73, CCDC83, CCDC87, CCER1, CCIN, CCN6, CCNB3, CCSER1, CCT8L2, CD200R1L, CDC14C, CDC20B, CDC25C, CDK15, CDK5R2, CDKL4, CDRT15, CDRT15L2, CDX1, CELF4, CEP295NL, CETN1, CFAP107, CFAP141, CFAP206, CFAP20DC, CFAP299, CFAP54, CFAP92, CFAP97D1, CFAP99, CHCT1, CHRNB2, CHRNB4, CHST8, CIB4, CILP2, CIMAP1A, CIMAP1C, CIMAP1D, CIMIP2A, CIMIP2C, CIMIP4, CIMIP6, CIMIP7, CLCN1, CLDN18, CLDN34, CLEC12B, CLEC18A, CLEC18C, CLEC20A, CLEC2L, CLEC9A, CLSPN, CNBD1, CNBD2, CNGB3, CNTF, COL20A1, COL6A5, COX6B2, COX7B2, COX8C, CPA5, CPN1, CPNE9, CPXCR1, CRH, CRISP1, CRYBA4, CRYBB2, CRYGC, CRYGD, CSAG1, CSMD1, CSNK1A1L, CSPG5, CST8, CST9L, CSTL1, CT47B1, CT55, CT83, CTAG2, CTAGE1, CTAGE6, CTAGE9, CTCFL, CXorf58, CXorf66, CYLC1, CYLC2, CYP11B1, DAW1, DAZL, DCAF12L1, DCAF4L1, DCAF4L2, DCAF8L2, DCC, DCD, DCDC2C, DCLK3, DCST1, DCT, DDI1, DDX4, DDX53, DEFB119, DEFB121, DEFB123, DEFB134, DEPDC4, DEUP1, DHH, DISP3, DKKL1, DLGAP1, DLX6, DMBX1, DMC1, DMRT1, DMRTA2, DMRTB1, DMRTC2, DNAAF6, DNAAF8, DNAH10, DNAH12, DNAH14, DNAH3, DNAH8, DNAH9, DNAJB13, DNAJB7, DNAJB8, DNAJC5B, DNAJC5G, DPEP2NB, DPEP3, DPF1, DPPA2, DPPA4, DPPA5, DPYSL5, DRC5, DRC7, DTHD1, DUSP21, DUSP9, DYDC1, DYDC2, EBLN1, EDDM13, EDDM3A, EFCAB10, EFCAB3, EFCAB5, EFCAB8, EFCAB9, EFHB, EIF2S3B, EIF5AL1, ELAVL2, ELAVL3, ELFN2, ELOA2, EMX1, EN2, ENTHD1, EPHA6, EPPIN, EQTN, ERICH6, ERICH6B, ERVW-1, ESX1, ETDA, ETDB, ETV2, EXD1, EZHIP, F7, FABP12, FAM133A, FAM135B, FAM163B, FAM170A, FAM170B, FAM186A, FAM186B, FAM187B, FAM194C, FAM209A, FAM209B, FAM217A, FAM221B, FAM236D, FAM24A, FAM47A, FAM47B, FAM47C, FAM9A, FAM9B, FAM9C, FANCD2OS, FATE1, FBXL13, FBXO15, FBXO24, FBXO39, FBXO43, FBXO47, FBXW10, FER1L5, FEZF1, FGL1, FHAD1, FIMP1, FKBP6, FMR1NB, FNDC11, FNDC7, FNDC8, FOXB1, FOXD1, FOXD4, FOXD4L1, FOXE3, FOXL3, FOXN4, FOXR1, FOXR2, FREY1, FRMPD1, FRMPD2, FSCB, FSCN3, FSHR, FSIP1, FSIP2, FTHL17, FTMT, FXYD4, G6PC2, GAB4, GABBR2, GABRD, GABRG3, GAGE12J, GAGE2A, GALNT8, GALNTL5, GAPDHS, GARIN1B, GARIN2, GARIN3, GARIN4, GARIN5B, GARIN6, GATA1, GBX1, GCSAML, GDF9, GDPD4, GFY, GGN, GGTLC1, GGTLC2, GJA3, GJA8, GK2, GK3, GLIPR1L1, GLT6D1, GLUD2, GMCL2, GML, GMNC, GNAT1, GNAT2, GOLGA6A, GOLGA6B, GOLGA6C, GOLGA6D, GOLGA6L2, GOLGA6L24, GOLGA6L25, GOLGA6L7, GOLGA8F, GOLGA8G, GOLGA8H, GOLGA8K, GOLGA8N, GOLGA8S, GOLGA8T, GOT1L1, GPR156, GPR158, GPR19, GPR25, GPR61, GPR85, GPX5, GRID2, GRIN2A, GRM2, GRM4, GRM5, GRM8, GSC2, GSG1, GTF2A1L, GTSF1, GTSF1L, GUCA1A, GUCA1C, GUCY2D, H1-6, H1-7, H1-8, H2AC1, H2AC11, H2AL3, H2AP, H2BC1, H2BW2, H3-4, H3-5, HBQ1, HBZ, HCN4, HDGFL1, HEATR4, HEMGN, HHIPL2, HIGD2B, HIPK4, HMGB4, HMHB1, HMX1, HORMAD1, HORMAD2, HOXC11, HPCA, HRH3, HSF2BP, HSF5, HTR5A, HTR7, HYAL4, IGBP1C, IGF2BP1, IGFL2, IGLL1, IGSF23, IL13, IL37, IL5, INHBC, INSL6, IQCF1, IQCF2, IQCF3, IQCF5, IQCF6, IQCH, IQCM, IQUB, IRGC, ITPRID1, IZUMO1, IZUMO2, IZUMO3, JPH3, KASH5, KCNC1, KCNE2, KCNG2, KCNIP1, KCNK13, KCNN1, KCNS1, KCNU1, KCNV2, KCTD19, KDM4D, KEL, KHDC1L, KIAA1210, KIAA2012, KIF24, KIF2B, KIF4B, KIF6, KLF17, KLHL10, KLHL40, KLK15, KLK2, KNCN, KNL1, KRT25, KRT33A, KRT85, KRTAP21-2, KRTAP5-10, KRTAP5-7, KSR2, L1TD1, LALBA, LCA5L, LDHAL6A, LDHAL6B, LDHC, LECT2, LEKR1, LELP1, LEMD1, LHB, LIN28A, LIN28B, LINGO2, LIPJ, LKAAEAR1, LMNTD1, LMX1A, LOC102725191, LOC112267897, LOXHD1, LPO, LRFN2, LRGUK, LRIT1, LRRC18, LRRC36, LRRC37A, LRRC52, LRRC63, LRRC69, LRRC72, LRRC74A, LRRC9, LRRD1, LRRIQ1, LRRIQ3, LRRIQ4, LRTM3, LTA, LUZP4, LYG2, LYLDT1, LYZL1, LYZL2, LYZL4, MAEL, MAFA, MAGEA1, MAGEA10, MAGEA11, MAGEA12, MAGEA3, MAGEA4, MAGEA6, MAGEA8, MAGEB1, MAGEB10, MAGEB16, MAGEB17, MAGEB2, MAGEB3, MAGEB4, MAGEB5, MAGEB6, MAGEC1, MAGEC2, MAJIN, MALRD1, MANSC4, MAP3K19, MARCHF10, MARCHF11, MBD3L1, MCMDC2, MEI4, MEIG1, MEIKIN, MEIOB, MEIOC, MEIOSIN, MEP1A, MGAT4D, MGAT5B, MIP, MKRN3, MMEL1, MMP20, MOBP, MORC1, MOV10L1, MPC1L, MROH2B, MROH9, MS4A13, MS4A5, MS4A6E, MSANTD1, MSH4, MUC7, MYADML2, MYH1, MYLK3, MYO15A, MYO16, MYO1A, MYO1H, MYO3A, MYO3B, MYRFL, MYT1L, NAA11, NACA2, NANOS2, NANOS3, NBPF4, NCAN, NCBP2L, NEK5, NEUROG2, NFILZ, NKPD1, NKX2-4, NKX2-8, NKX6-1, NLRP11, NLRP4, NLRP7, NMBR, NME8, NMUR2, NOS1AP, NOXO1, NOXRED1, NPAP1, NPC1L1, NPFFR1, NPHS1, NPHS2, NPIPB7, NPPB, NT5C1B, NT5DC4, NUP210L, NUTM1, NUTM2G, NXPE1, OAZ3, OBP2A, OBP2B, OCM, ODF1, ODF4, OLIG1, ONECUT3, OOEP, OOSP2, OPN5, OPRM1, OR10AD1, OR10J1, OR14A2, OR1C1, OR1R1, OR2C3, OR2H1, OR2H2, OR2L2, OR3A2, OR52D1, OR6F1, OR7A5, OR7C1, OR7D2, OR7E24, OR8G5, OTOA, OTOF, OTOG, OTOP2, OTUD6A, OTUD7A, OVOL3, OXCT2, P2RX3, P3R3URF, PABPC3, PAGE1, PAGE2, PAGE2B, PAGE3, PAGE4, PAGE5, PAPOLB, PAQR9, PASD1, PAX3, PCDHA1, PCDHA11, PCDHGC4, PDCL2, PDE6A, PDHA2, PDILT, PDYN, PDZD9, PFN3, PGK2, PGLYRP2, PGPEP1L, PHF24, PITX3, PIWIL1, PKD2L1, PKD2L2, PKDREJ, PKHD1, PLCXD2, PLCZ1, PLPPR5, PLSCR2, PMFBP1, PNLDC1, PNMA5, PNMA6E, POM121L12, POM121L2, POTEC, POTED, POTEH, POU4F1, POU4F2, POU5F2, PP2D1, PPEF1, PPM1E, PPP1R1C, PPP1R27, PPP1R2B, PPP1R2C, PPP1R42, PPP3R2, PPP4R3C, PRAME, PRB3, PRDM7, PRDM9, PRKACG, PRKCG, PRM3, PRMT8, PRND, PRODH2, PROKR1, PROZ, PRPS1L1, PRR19, PRR20G, PRR23A, PRR23B, PRR23C, PRR30, PRR35, PRR9, PRSS37, PRSS38, PRSS41, PRSS54, PRSS55, PRSS56, PRSS58, PSAPL1, PSD2, PSMA8, PTF1A, PTRH1, PTTG1IP2, PXDNL, PXT1, PZP, RAB41, RAB6C, RAB6D, RAD21L1, RAD51AP2, RAD9B, RBM44, RBM46, RBMXL2, RBMXL3, RDH8, REC114, REDIC1, REG4, RFESD, RFPL1, RFPL3, RFPL4B, RFX4, RGPD1, RGPD2, RGPD3, RGPD4, RGS7, RGSL1, RHOXF2, RHOXF2B, RIMBP3C, RIMS1, RLN3, RNASE11, RNASE3, RNF113B, RNF133, RNF148, RNF151, RNF17, RNF212B, ROPN1, ROPN1B, RPA4, RPGRIP1, RPL10L, RSPH10B, RSPH10B2, RSPH6A, RTBDN, RTL9, RTP2, RTP5, RUMY1, RUMY4, SAG, SAGE1, SAMD15, SAXO1, SAXO3, SAXO5, SBK2, SCAND3, SCGB2B2, SCP2D1, SEL1L2, SELENOV, SEPTIN12, SEPTIN14, SFTPC, SGO1, SH2D7, SHCBP1L, SHOC1, SI, SIGLECL1, SIRPD, SIX3, SLAMF9, SLC13A5, SLC17A1, SLC1A6, SLC22A14, SLC22A16, SLC22A7, SLC25A2, SLC25A21, SLC25A31, SLC25A52, SLC26A8, SLC2A14, SLC30A10, SLC30A8, SLC35G3, SLC35G5, SLC35G6, SLC36A3, SLC5A2, SLC6A2, SLC9B1, SLC9C1, SLC9C2, SLCO6A1, SMC1B, SMCO2, SMCP, SMIM2, SMIM21, SMIM23, SMIM45, SMIM47, SMKR1, SMR3B, SNX31, SOFU1, SOHLH1, SOHLH2, SOX3, SOX30, SPACA1, SPACA3, SPACA4, SPACA7, SPAM1, SPANXC, SPANXD, SPANXN1, SPANXN3, SPANXN4, SPANXN5, SPATA1, SPATA12, SPATA16, SPATA17, SPATA19, SPATA21, SPATA22, SPATA3, SPATA31A6, SPATA31C2, SPATA31D1, SPATA31D3, SPATA31D4, SPATA31E1, SPATA31F1, SPATA31F3, SPATA31G1, SPATA31H1, SPATA32, SPATA4, SPATA45, SPATA46, SPATA9, SPATC1, SPATS1, SPDYA, SPDYC, SPDYE1, SPDYE3, SPDYE4, SPDYE5, SPEM1, SPEM2, SPMAP2, SPMAP2L, SPMIP10, SPMIP11, SPMIP2, SPMIP3, SPMIP7, SPMIP9, SPO11, SPPL2C, SPRR4, SPZ1, SRY, SSMEM1, SSU72L6, SSUH2, SSX1, SSX3, STAB2, STARD6, STK31, STKLD1, STPG4, STRA8, STRC, SUN3, SUN5, SVOP, SVOPL, SYCE3, SYCP1, SYCP3, SYN3, SYNGR4, SYT16, SYT3, TAF7L, TAFA3, TAS1R1, TAT, TBATA, TBC1D21, TBC1D26, TBC1D28, TBX22, TCF24, TCHH, TCL1B, TCP11, TDRD1, TDRD12, TDRD15, TDRD5, TEKT4, TEKT5, TEKTL1, TENT5D, TERB1, TERB2, TERT, TEX101, TEX11, TEX12, TEX14, TEX15, TEX19, TEX22, TEX26, TEX35, TEX36, TEX38, TEX44, TEX46, TEX47, TEX48, TEX50, TEX51, TEX53, TEX55, TFDP3, TG, TGIF2LX, TGIF2LY, TGM4, TGM7, TIGD4, TKTL1, TKTL2, TLX2, TM4SF20, TMCO2, TMCO5A, TMEM132E, TMEM179, TMEM191C, TMEM202, TMEM210, TMEM215, TMEM217, TMEM225, TMEM232, TMEM239, TMEM270, TMEM278, TMEM31, TMEM72, TMEM89, TMEM95, TMPRSS12, TMPRSS7, TMPRSS9, TNP1, TNP2, TOMM20L, TOPAZ1, TP53TG3D, TPBGL, TPD52L3, TPPP2, TPRX1, TPTE2, TRIM40, TRIM42, TRIM60, TRIM61, TRIM71, TRIML1, TRIML2, TRPC5OS, TRPM1, TSACC, TSBP1, TSGA10IP, TSGA13, TSKS, TSPAN16, TSPY1, TSPY2, TSPYL6, TSSK1B, TTBK1, TTC23L, TTC29, TTC34, TTLL13, TTLL2, TTLL8, TUBA3C, TUBA3E, TUBAL3, TUBB8B, TULP2, TXNDC2, TXNDC8, UBE2L5, UBE2U, UBL4B, UBQLN3, UGT3A2, UMODL1, UNC13C, UNC79, UPB1, USP29, USP50, UTF1, UTS2B, UTS2R, VCX, VCX2, VCX3A, VCX3B, VRTN, VWA3B, WBP2NL, WDR64, WDR87, WDR88, WDR93, WFDC11, WFDC3, WFDC5, WFDC6, WFIKKN2, WNT8B, XAGE3, XAGE5, XKR3, XKR9, XRCC2, ZAN, ZAR1, ZBTB20, ZC2HC1B, ZC3H11B, ZC3H11D, ZCCHC13, ZFP42, ZFR2, ZIC2, ZIC5, ZIM2, ZNF474, ZNF475, ZNF479, ZNF534, ZNF541, ZNF560, ZNF578, ZNF679, ZNF683, ZNF705A, ZNF723, ZNF728, ZNF729, ZNF730, ZNF878, ZNF98, ZNRF4, ZP1, ZPBP, ZPBP2, ZSCAN5B, ZSWIM2, ZYG11A

Column: 12864_2023_9756_MOESM6_ESM.xlsx-S46_Genes_categories-Unnamed_57
Caption: When analyzing the curves of the significant results (Fig. 3C and Figure **S6**)  Supplementary Material 6
Genes (77): ABCA13, ACKR5, ALKAL1, C1QL4, CASR, CATSPERE, CATSPERG, CATSPERZ, CDH16, CGA, CILP2, CIMIP2C, CRYBB2, CRYGN, CST4, CYP1A2, DEFB131A, DGKI, DIRAS2, DLX1, FOXE1, GABBR2, GABRD, GCM2, GFRA4, GGN, GGTLC1, GOLGA8H, GOLGA8O, GOLGA8Q, GPR83, GRK1, HHIPL2, IQUB, IYD, KCNK13, KIF24, KLK2, KRT81, KRT83, LCA5L, LINGO2, LIPI, MIOX, MYBPC2, NKX2-1, NKX2-8, NKX6-1, OAZ3, ODAM, OTOS, PAX1, PTH, RAG2, RSPH6A, S100A5, SAMD15, SELENOV, SFTPB, SFTPC, SLC26A4, SLC26A7, SLC6A3, STAB2, TBL1Y, TBX22, TFF2, TG, TMEM233, TNP1, TSHR, UTS2R, WDR93, ZMAT4, ZNF114, ZNF804B, ZYG11A

Column: 12864_2023_9756_MOESM6_ESM.xlsx-S46_Genes_categories-Unnamed_58
Caption: When analyzing the curves of the significant results (Fig. 3C and Figure **S6**)  Supplementary Material 6
Genes (26): AGTR2, ASIC2, CCDC116, CLEC2L, CYP3A7, FAM9B, FBXO24, FRMD7, IGFBP1, KLHL33, LINGO2, LIPI, MOV10L1, MYO15A, NPC1L1, PAEP, PAGE4, PRND, SCGB1D4, SERPIND1, SLC24A2, SYT2, TEX15, TGFBR3L, TSKS, TUBA3E

Column: 12864_2023_9756_MOESM6_ESM.xlsx-S46_Genes_categories-Unnamed_59
Caption: When analyzing the curves of the significant results (Fig. 3C and Figure **S6**)  Supplementary Material 6
Genes (46): AADACL4, ABCA12, ALOXE3, C1QL4, CAPN14, CARD18, CASP14, CDSN, CPZ, CREG2, CYP2A6, CYP2A7, EDDM13, FABP12, FBXO24, FLG, FLG2, FOXE1, GJB4, GPR78, GSDMA, HOXB13, HOXD12, KRT32, KRT34, LCE3A, LIPK, LORICRIN, LYLDT1, MOV10L1, MT4, MUC22, MUCL3, NKPD1, OTOP3, PNLIPRP3, PRAC2, SERPINA12, SERPINB7, SNX31, SPRR4, TEX101, TH, TMC3, VSTM2B, WFDC5
